Source: Rummagene, which extracts columns of genes from supplementary tables. Genes are given as human symbols even where the study used another organism, and not in the table's order.

Genes (8): GAPDH, IL10, IL12B, IL13, IL17A, IL4, IL6, TBX21
Column: 13071_2017_Article_2538.nxml--Gene_target
Caption: on liver samples obtained from uninfected control animals, and from infected animals on 3, **1**  List of primers used in the SYBR green-based qRT-PCR analysisGAPDHRIFN-γTGF-βIL-1βIL-4IL-6IL-10IL-12BIL-13IL-17AT-betGATA-3Foxp3ROR-γτ

Paper: PMC5721666
